Paper: PMC11786490 (part 2 of 2)
Source: Rummagene, which extracts columns of genes from supplementary tables. Genes are given as human symbols even where the study used another organism, and not in the table's order.

Column: 12864_2025_11291_MOESM2_ESM.xlsx-Table_S19-Table_S19_summary_of_single-cell_RNA_and_protein_expression_studies_in_the_HPA_database
Genes (1881): AACS AAMDC AASS ABCA7 ABCB1 ABCB11 ABCB4 ABCB5 ABCC2 ABCC8 ABCC9 ABCF2 ABHD5 ACAA1 ACACB ACADVL ACAP1 ACAT1 ACER3 ACHE ACOX3 ACP3 ACSL4 ACSM2B ACSM3 ACTB ACTL6B ACTN1 ACTN2 ACTR6 ADAM11 ADAM22 ADAM28 ADAM7 ADAMTS2 ADAMTS6 ADAT1 ADCK1 ADCY2 ADCYAP1R1 ADD1 ADD2 ADGRA2 ADGRF5 ADGRL1 ADIPOR2 ADRB1 ADSS2 AFF4 AFM AFP AGA AGBL5 AGK AGPAT4 AGPS AHRR AIFM2 AK2 AK6 AKAP11 AKAP8L AKR1B1 AKR7A2 ALAS1 ALDH18A1 ALDH3A2 ALDH3B1 ALG1 ALG6 ALG9 ALOX5 ALPK1 ALS2 ALX4 AMPH ANAPC4 ANAPC5 ANGEL1 ANK1 ANKIB1 ANKRD10 ANKRD13A ANKRD24 ANKRD44 ANKS1A ANLN ANO2 ANO8 ANOS1 AOC1 AP1M1 AP2B1 AP2S1 AP3D1 AP3M2 AP4E1 AP5M1 APBA2 APBA3 APBB1IP APLP2 APOB APPBP2 AQP6 AQR ARAF ARAP2 ARF5 ARFGEF1 ARG2 ARHGAP10 ARHGAP15 ARHGAP28 ARHGAP31 ARHGAP33 ARHGAP4 ARHGAP44 ARHGAP6 ARHGEF1 ARHGEF10L ARHGEF5 ARID1B ARID4A ARID4B ARSD ARSF ARX ASAP3 ASB1 ASB4 ASIC4 ASNS ASPM ASTE1 ATG16L1 ATG2B ATG5 ATOSA ATOSB ATP11A ATP11B ATP12A ATP1A2 ATP1B3 ATP2A3 ATP2B1 ATP2B3 ATP2B4 ATP2C1 ATP2C2 ATP6AP1 ATP6V0A1 ATP6V1H ATP8B1 ATP9A ATRN ATRX ATXN3 ATXN7L3 AURKA B4GALT1 B4GALT7 BAD BAIAP2L1 BAIAP3 BAK1 BARX2 BAX BAZ1B BAZ2A BCAP29 BCAR1 BCAS1 BCAT1 BCKDHB BCL3 BCLAF1 BCORL1 BCS1L BEST2 BICRA BID BIRC3 BIRC5 BLTP2 BLTP3A BLVRB BMAL2 BOD1L1 BPIFB2 BRAP BRCA1 BRD9 BRINP1 BTBD1 BTBD7 BTK BTN3A1 BUD23 BZW1 C1QTNF3 C3orf18 C5orf22 C6 C8B CA11 CA12 CACNA1G CACNA1S CACNA2D2 CACNB1 CACNG3 CACNG4 CACNG5 CAD CADPS2 CALCOCO1 CALCR CALCRL CAMK1G CAMK2A CAMK2B CAMKK1 CAMSAP3 CAPG CAPN1 CAPN6 CAPZB CARMIL1 CASP10 CASP8 CASR CASS4 CBFA2T2 CBFB CBLN4 CC2D2A CCAR1 CCDC124 CCDC28A CCDC85A CCDC88C CCL26 CCN5 CCNK CCNT2 CD209 CD22 CD38 CD4 CD44 CD59 CD5L CD6 CD74 CD79B CD82 CD84 CD9 CD99 CDC14A CDC14B CDC27 CDC42 CDH1 CDH10 CDH17 CDH19 CDH3 CDH7 CDHR2 CDIP1 CDK11A CDK13 CDK14 CDK17 CDKL3 CDKL5 CDON CEACAM1 CEACAM21 CEACAM6 CEACAM7 CELF2 CELSR1 CELSR3 CENPQ CEP68 CERS4 CETP CFAP20 CFAP61 CFH CFHR2 CFLAR CFTR CHAT CHDH CHERP CHFR CHGB CHI3L2 CHMP2B CHMP5 CHPF2 CHRD CHRDL2 CHRNA3 CIAPIN1 CIC CLASP1 CLCA1 CLCA4 CLCN4 CLCN6 CLDN11 CLDN18 CLDND1 CLEC16A CLEC2D CLK1 CLNS1A CLPTM1L CLTCL1 CLUL1 CLXN CMTM1 CNGB1 CNN2 CNOT3 CNOT4 CNTLN CNTN1 COASY COBLL1 COL11A1 COL16A1 COL17A1 COL19A1 COL23A1 COL4A4 COL5A3 COL9A2 COPZ2 COQ9 COX10 COX15 CP CPB2 CPNE3 CPOX CPS1 CPSF1 CPXM1 CRAMP1 CREB3L3 CREBBP CRLF1 CRLS1 CRMP1 CROCC CROT CRY1 CRYBG3 CS CSDE1 CSNK2A2 CST7 CTDP1 CTNNA1 CTNNA2 CTNS CTPS2 CTSA CTTN CTTNBP2 CUL1 CUL3 CUL7 CX3CL1 CXCL2 CYB561 CYB5R4 CYBA CYBRD1 CYFIP2 CYLD CYP24A1 CYP26B1 CYP2W1 CYP3A43 CYP46A1 CYP51A1 CYTH3 DAPK2 DAPP1 DAZAP1 DBF4 DBNDD1 DCBLD2 DCN DCT DCUN1D1 DCX DDHD2 DDX1 DDX11 DDX18 DDX20 DDX24 DDX3Y DDX43 DEF6 DEFB127 DELE1 DEPDC1 DEPDC1B DERA DERL2 DGAT2 DGCR2 DGKA DGKD DGKG DHRS9 DHX29 DHX32 DHX33 DHX8 DIMT1 DIP2B DIS3 DKK3 DLEC1 DLG1 DLG3 DLGAP4 DLX3 DLX6 DMRT3 DNAAF6 DNAAF9 DNAH5 DNAH9 DNAJA1 DNAJA2 DNAJB11 DNAJC10 DNAJC11 DNAJC25 DNASE1L1 DNM1L DNM2 DNMT3B DNTTIP2 DOCK3 DOCK9 DOP1A DPEP1 DPF1 DPM1 DPP8 DRD4 DSG2 DTNBP1 DUSP12 DUSP13B DVL2 DYNC1I2 DYNLL1 DYRK4 DZANK1 E2F2 EBF4 EDC4 EDEM2 EDN1 EED EFR3B EHD2 EHD3 EIF2AK1 EIF2AK2 EIF2B3 EIF3I EIF4B EIF4G3 EIPR1 ELAC2 ELAVL1 ELMO2 ELN ELOA ELOVL1 ELOVL5 ELP1 EML1 ENO1 ENPP4 ENTPD2 EPB41L1 EPB41L2 EPB41L3 EPDR1 EPHA3 EPHA6 EPHA8 EPN1 EPN2 EPN3 EPS15 EPYC ERBB3 ERC1 ERCC1 ERCC8 ERGIC2 ERLEC1 ERO1B ERP29 ERP44 ESF1 ETV1 ETV7 EVC EVI5 EXD2 EXOC5 EXOSC5 EXOSC7 EXTL3 EYA2 F11 F7 FAM107B FAM114A2 FAM120A FAM135A FAM13B FAM168A FAM184B FAM234B FAM3A FAM50A FAM76A FAM76B FAP FAR2 FARP2 FAS FAT1 FAT2 FBLN1 FBXL3 FBXO42 FBXW11 FCGR2B FCN1 FDFT1 FECH FERMT2 FERRY3 FETUB FGF10 FGF20 FGF22 FGF4 FGFR1 FGFR2 FGFR3 FGR FHIP1B FHL1 FIRRM FKBP1A FKBP4 FKBP6 FKBP7 FLT3LG FLT4 FLYWCH1 FMO1 FMO3 FMO4 FNDC3B FNDC8 FNIP2 FOLH1 FOSL2 FOXC1 FOXJ2 FOXN3 FOXP3 FRMPD1 FRY FRYL FSCN1 FSTL3 FSTL4 FTL FTSJ1 FUCA2 FUNDC1 FUS FUT8 FUZ FXYD3 FXYD5 FYB1 FYN GAB2 GABARAPL2 GABRA1 GABRA3 GAL GALC GANAB GAS7 GATB GBA2 GCFC2 GCKR GCLC GCLM GCN1 GDE1 GDI2 GEMIN5 GEMIN8 GGCT GINM1 GIPR GLI2 GLP2R GLRX2 GLT8D1 GMCL1 GMIP GNA11 GNA15 GNAI3 GNAO1 GNAS GNB1 GNB5 GNPTG GOLGA3 GOLGA5 GOPC GP6 GPATCH1 GPATCH2L GPBP1 GPC1 GPC4 GPKOW GPM6B GPR137B GPRC5A GRAMD1A GRAMD1B GRAMD4 GRHL2 GRIPAP1 GRN GSC2 GSDMB GSK3B GSTO2 GSTP1 GTF2IRD1 GTF3C1 GTSE1 GUCA1A GUCA2B GUCY1B1 GUCY2C GYG2 H6PD HACD3 HACE1 HADHA HAGH HAL HBQ1 HCCS HDAC4 HDAC7 HDAC9 HDHD5 HEATR5B HEATR6 HEBP1 HEBP2 HECW1 HEPH HERPUD1 HES2 HEXB HFE HGF HHAT HHATL HIPK2 HIVEP2 HLTF HMG20B HMGB3 HMMR HOMER3 HOXA11 HOXA9 HOXC8 HPF1 HS3ST1 HSD17B10 HSD17B14 HSD17B2 HSD17B6 HSF2 HSP90AA1 HSPA5 HSPB6 HUWE1 HYAL2 IARS2 IBSP IBTK ICA1 ICAM1 ICAM3 IDH3G IDI1 IDS IFFO1 IFI35 IFNGR1 IFRD1 IFT25 IFT80 IFT88 IGBP1 IGF1 IGF2BP2 IGSF9 IGSF9B IKZF2 IL12RB2 IL17RB IL20RA IL32 IL4R IMPG2 ING3 INPP4A INPP5A INSRR INTS13 IP6K2 IPCEF1 IPO11 IPO5 IRAG1 IRAK3 ISL1 ISOC1 ISOC2 ITCH ITGA2B ITGA3 ITGA8 ITGAE ITGAL ITGB5 ITIH1 ITIH4 ITM2A ITPKC IYD JADE1 JADE2 JARID2 JKAMP JMJD4 JMJD6 KARS1 KAT6A KATNIP KCNAB2 KCNG1 KCNH2 KCNH4 KCNK2 KCNN2 KCNQ1 KCNQ2 KDM1A KDM2B KDM4A KDM5A KDM5D KDM7A KEAP1 KHSRP KIF16B KIF1B KIF22 KIF26A KIF2A KIF3C KIF9 KIFAP3 KITLG KIZ KLF6 KLHL13 KLHL20 KLHL42 KMT2C KMT2E KPNA6 KRIT1 KRT33A L2HGDH LAG3 LAMA3 LAMC2 LAMC3 LAMP2 LAMP3 LAP3 LAPTM4A LARS2 LAS1L LASP1 LAT2 LCP2 LDAF1 LETMD1 LGALS14 LHX5 LIG3 LIMA1 LIMCH1 LIMS2 LIPE LLGL2 LMAN1 LMCD1 LMO3 LNX1 LPAR2 LPCAT2 LRCH4 LRP2 LRP6 LRRC23 LRRC40 LRRC7 LSG1 LTBP1 LTBP4 LTF LTK LUC7L LXN LY75 LYPLA2 LYRM2 LYZ LZTS1 LZTS3 M6PR MAD1L1 MAEA MAGEC2 MAGI3 MAMLD1 MAN2B2 MAOB MAP2 MAP2K3 MAP2K4 MAP2K7 MAP3K13 MAP3K14 MAP3K4 MAP3K9 MAP4 MAP4K3 MAP4K4 MAP4K5 MAPK6 MAPK8IP2 MAPK9 MAPKAPK5 MAPRE3 MARCO MARK2 MARK3 MARK4 MASP2 MAST2 MAST4 MAT2B MATK MATR3 MAVS MBD3 MBNL3 MBTD1 MBTPS2 MCAM MCCC1 MCF2L2 MCM10 MCM2 MCM6 MCOLN1 MCOLN3 MCUB MCUR1 MDH1 ME1 ME2 MECOM MED17 MED24 MED29 MEF2A MEF2C MEOX1 METTL1 METTL13 METTL22 METTL24 METTL2A MFAP3 MGAT4A MGLL MGST1 MGST2 MID2 MIPEP MKNK1 MKRN2 MKS1 MLF2 MLH1 MLLT10 MLXIPL MMP2 MMP25 MNAT1 MNT MOCOS MOK MON2 MOV10L1 MOXD1 MPC1 MPHOSPH9 MPND MPO MPP4 MPPED2 MRC2 MRE11 MRI1 MRPL22 MRPL28 MRPL43 MRPS10 MRPS24 MRPS33 MRPS34 MRPS35 MRTO4 MS4A12 MSANTD3 MSH4 MSL3 MSMO1 MSR1 MT3 MTA3 MTFR1 MTHFD2 MTIF2 MTMR1 MTMR11 MTMR2 MTMR7 MTREX MUL1 MUSK MVP MXD1 MYBPC2 MYCBP2 MYDGF MYH13 MYH7B MYLIP MYLK MYNN MYO16 MYO3B MYO9A MYOC MYOM2 N4BP2 NAALAD2 NADK NAV3 NCAPD2 NCAPH2 NCBP3 NCDN NCK2 NCKAP1 NCOA1 NDC1 NDC80 NDE1 NDST1 NDUFAB1 NDUFAF7 NDUFB2 NDUFB4 NDUFS1 NEBL NECAP1 NEDD4 NEDD4L NEO1 NEXMIF NFATC3 NFE2L1 NFE2L3 NFIX NFKB2 NFX1 NFYA NFYC NGEF NGFR NHERF2 NID2 NIPAL3 NISCH NKAIN1 NLE1 NLK NLRP2 NME1-NME2 NME8 NMRK2 NNAT NOA1 NOP14 NOP16 NOP58 NOS1 NOS2 NOTCH3 NOX1 NOX3 NOX4 NPC1L1 NPFFR2 NR1H3 NR1H4 NRDC NRIP2 NRXN3 NSF NSFL1C NSMAF NSUN2 NT5C2 NTHL1 NTN1 NTN4 NUAK1 NUB1 NUCB2 NUCKS1 NUDC NUDCD3 NUFIP1 NUP133 NUP160 NUP37 OAS1 OAT OFD1 OGFOD1 OGFR OPHN1 OPN3 OPRK1 ORC1 OSBPL3 OSBPL5 OSBPL6 OSBPL7 OSTM1 OTC OTUB2 OTUD5 OVGP1 OXCT1 P2RX5 P2RX7 P2RY10 P3H2 P4HA2 PABPC1 PABPC4 PACC1 PAF1 PAFAH1B1 PAFAH1B3 PAG1 PAGE1 PAK3 PALB2 PALS1 PANX2 PAPOLA PARP12 PARP3 PAX2 PAX6 PAX7 PCBP4 PCDHA6 PCDHB4 PCDHGA2 PCM1 PCNP PDCD2 PDCD7 PDE4A PDE8A PDIA5 PDK2 PDK3 PDK4 PDRG1 PDS5B PDZD4 PEBP1 PER3 PEX3 PFKP PFN2 PGLYRP1 PGM1 PGM3 PGR PGS1 PHACTR3 PHF20 PHF21B PHF23 PHF7 PHKA1 PHKA2 PHLDB1 PHLPP1 PHLPP2 PHPT1 PHRF1 PHTF2 PI4K2B PIAS1 PIAS2 PIBF1 PICALM PIGB PIGQ PIGS PIGV PIK3C2A PIK3C3 PIK3CB PILRA PIR PITHD1 PITX1 PKD1 PKD2L2 PKM PKN2 PKP1 PKP2 PLA2G10 PLAUR PLD1 PLEKHA5 PLEKHB1 PLEKHG6 PLEKHH1 PLEKHH3 PLEKHO1 PLOD1 PLPP1 PLXNA2 PLXND1 PMS1 PNKP PNPLA4 PNPLA6 POLA2 POLB POLD1 POLD3 POLDIP2 POLQ POLR1A POLR1H POLR2B POLR2J POLR3B POLR3E POMGNT1 POMT2 PON1 POU1F1 POU2F2 PPEF1 PPIE PPP1R12A PPP1R12B PPP1R13B PPP1R15A PPP1R3F PPP2R2C PPP2R3A PPP2R5A PPP2R5B PPP2R5C PPP5C PRDM1 PRDM11 PRDM6 PREP PREX2 PRICKLE3 PRKACA PRKAR2B PRKCH PRKCQ PRKCZ PRLH PROM1 PRR11 PRSS21 PRSS22 PRSS3 PRSS8 PSD PSEN1 PSMA4 PSMB1 PSMC4 PSMC5 PSME4 PTBP1 PTCD2 PTGER3 PTGS2 PTHLH PTPN18 PTPN21 PTPN23 PTPN3 PTPN4 PTPRC PTPRH PTPRN PTPRU PUM2 PUM3 PVR PXN PYGM QPCTL QSER1 R3HDM1 RAB10 RAB11FIP3 RAB21 RAB27A RAB27B RAB7A RABEP1 RABGAP1 RABL2B RAD18 RAD51 RAD52 RAD54L RAI14 RALA RALBP1 RANBP3 RANBP9 RAP1GAP RAPGEF3 RARB RASAL2 RASGRF1 RASGRP2 RASSF1 RB1CC1 RBBP9 RBFOX1 RBL1 RBM22 RBM41 RBM5 RBM6 RBM7 RBMS2 RC3H2 RCN1 RCOR1 RDH11 RDH8 RECQL REEP1 RELT REM1 REST RETSAT REV3L REX1BD REXO1 REXO2 REXO5 RFC1 RFC2 RFX2 RFX3 RFXANK RGPD5 RGS1 RGS11 RHBDD2 RHBDF1 RHOA RHOBTB1 RHOBTB2 RIF1 RIMBP2 RIMS1 RIOK2 RIPOR1 RIPOR3 RNASET2 RNF10 RNF126 RNF13 RNF14 RNF19A RNF216 RNF4 RNH1 ROCK1 ROGDI ROPN1 RORA ROS1 RPAP3 RPH3A RPL18 RPL26L1 RPL31 RPL6 RPLP0 RPS20 RPS5 RPS6KA2 RPS6KA6 RPUSD1 RRAGB RRAGD RRM2B RRN3 RRP12 RRP15 RSBN1 RSF1 RTF2 RTN4R RTRAF RUFY3 RUNX1T1 RUNX3 RWDD2A SAMD4A SAR1A SARM1 SARS1 SART3 SBNO2 SCAMP1 SCARB1 SCARF1 SCGN SCIN SCMH1 SCML1 SCN4A SCT SCTR SCYL3 SDCCAG8 SDF4 SDHA SDK2 SEC31B SEC61A1 SEC61A2 SEC62 SEC63 SEH1L SEL1L SELE SELENOO SEMA3A SEMA3B SEMA3C SEMA3F SEMA3G SEMA5B SENP1 SEPHS1 SERPINB1 SERPINB3 SERTAD4 SESN1 SEZ6 SF3B2 SFSWAP SH2D2A SH3BP2 SH3YL1 SI SIDT1 SIGLEC1 SIKE1 SIRPG SIRT2 SIRT4 SIRT6 SKAP2 SLAMF7 SLC11A1 SLC12A1 SLC12A2 SLC12A3 SLC13A1 SLC13A2 SLC15A1 SLC18A1 SLC1A3 SLC22A16 SLC23A2 SLC24A1 SLC25A13 SLC25A24 SLC25A3 SLC25A39 SLC25A40 SLC25A43 SLC25A5 SLC27A5 SLC2A3 SLC30A9 SLC35H1 SLC38A5 SLC39A9 SLC44A1 SLC45A4 SLC46A1 SLC4A1 SLC4A11 SLC4A4 SLC4A7 SLC4A8 SLC66A1 SLC6A13 SLC6A15 SLC6A16 SLC6A7 SLC7A14 SLC7A2 SLC7A9 SLC8B1 SLC9A1 SLC9A3 SLC9A7 SLCO1A2 SLK SMAP2 SMARCA2 SMARCD1 SMARCD3 SMARCE1 SMC1A SMC1B SMG6 SMOX SNAI2 SNAP91 SNAPC1 SNCAIP SNCB SNRNP40 SNRPA SNX1 SNX10 SNX11 SNX13 SNX24 SNX29 SNX5 SOAT1 SOX30 SOX8 SP100 SP140 SPA17 SPAG4 SPAG5 SPAG6 SPAG9 SPAST SPATA20 SPATA7 SPDL1 SPEG SPEN SPG21 SPHK2 SPI1 SPO11 SPP2 SPPL2B SPRTN SPTB SPTLC1 SRBD1 SRCAP SREBF1 SRI SRRT SS18L2 SSH1 ST3GAL1 ST3GAL6 ST6GAL1 ST6GALNAC1 ST6GALNAC2 ST7 ST7L STAB1 STAG3 STAP1 STARD3NL STARD7 STAU2 STEEP1 STK10 STK17B STMN4 STOML1 STON1-GTF2A1L STPG1 STRADB STRAP STRN4 STX7 STXBP2 STYK1 SUGP2 SULT2B1 SYN1 SYNE2 SYNJ2 SYPL1 SYT1 SYT13 SYT7 SZRD1 TAB2 TAC1 TACC3 TACR2 TAF11 TAF2 TARBP1 TASP1 TBC1D1 TBC1D22A TBC1D22B TBC1D23 TBC1D25 TBPL1 TBX21 TBX5 TBXA2R TBXAS1 TCF3 TCF7 TCOF1 TDP1 TDRD3 TEAD2 TEAD3 TENM1 TESC TESK2 TFAP2B TFAP2C TFAP2D TFAP4 TFB1M TFE3 TFPI TFRC TG TGDS TGFBR3 THAP3 THOC1 THOC3 THPO THRAP3 THSD7A THUMPD1 TIE1 TIGAR TIMCC TIMM21 TIMP2 TIPIN TKTL1 TLE2 TLL1 TM7SF3 TM9SF3 TMCC3 TMED2 TMEM131 TMEM132A TMEM161A TMEM176A TMEM230 TMEM260 TMEM38A TMEM40 TMEM98 TMPRSS11E TMSB10 TNC TNFRSF12A TNFRSF17 TNFRSF1A TNFRSF1B TNFRSF9 TNIP3 TNK2 TNMD TNPO1 TNPO3 TNRC6C TNS1 TOLLIP TOMM34 TOP2B TP53BP1 TP53INP2 TP63 TP73 TPD52 TPR TPX2 TRAF1 TRAF3IP2 TRAF3IP3 TRAF4 TRAF5 TRAM1 TRAM2 TRAPPC3 TRAPPC6A TRHDE TRIB2 TRIO TRIP13 TRIP6 TRIT1 TRMT11 TRMT6 TRNT1 TRO TRPC5 TRPC7 TRPM3 TRPM5 TSG101 TSPAN17 TSPAN32 TSPAN6 TSPAN9 TSPOAP1 TSR3 TTC17 TTC19 TTC22 TTC27 TTC38 TTC39A TTC7A TUBA3D TUBE1 TUBG2 TULP3 TUT7 TXK TXLNA TXLNG TXNDC16 TYMP TYR TYROBP U2AF2 UBA5 UBA6 UBE2A UBE2D1 UBE2D4 UBE2K UBE2T UBE3C UBR2 UBR7 UFD1 UFL1 UIMC1 ULK2 UNG UNKL UPF1 UPP2 UQCRC1 USE1 USH1C USH2A USP13 USP2 USP28 USP33 USP36 USP40 USP48 UTP18 UTS2 VAMP3 VASH1 VCAN VCL VDAC3 VEZT VIM VMP1 VPS13D VPS35 VPS41 VPS50 VPS9D1 VRK2 VSIG2 VTA1 WAPL WAS WBP11 WDFY1 WDR1 WDR18 WDR3 WDR37 WDR47 WDR54 WDR62 WDR70 WIPI1 WIZ WNK1 WNT11 WNT16 WNT8A WNT8B WSCD2 WWC3 WWTR1 XAB2 XK XPO1 XRCC1 XRCC5 XRN2 XYLT2 YAF2 YBX1 YBX2 YBX3 YIPF1 YPEL3 YTHDC1 YTHDC2 ZBTB11 ZBTB25 ZBTB32 ZC3H11A ZC3H15 ZC3H3 ZCCHC8 ZCWPW1 ZDHHC6 ZFAND6 ZFAT ZFP64 ZFR ZFX ZFY ZFYVE16 ZFYVE26 ZIC2 ZMPSTE24 ZMYND10 ZMYND11 ZMYND12 ZNF112 ZNF195 ZNF200 ZNF207 ZNF213 ZNF263 ZNF264 ZNF268 ZNF275 ZNF280C ZNF302 ZNF324 ZNF343 ZNF37A ZNF416 ZNF446 ZNF506 ZNF510 ZNF532 ZNF582 ZNF586 ZNF638 ZNF671 ZNF76 ZNF800 ZNF839 ZPBP ZRANB1 ZW10 ZXDC ZZEF1 ZZZ3

Column: 12864_2025_11291_MOESM2_ESM.xlsx-Table_S19-Unnamed_1
Genes (1881): AACS AAMDC AASS ABCA7 ABCB1 ABCB11 ABCB4 ABCB5 ABCC2 ABCC8 ABCC9 ABCF2 ABHD5 ACAA1 ACACB ACADVL ACAP1 ACAT1 ACER3 ACHE ACOX3 ACP3 ACSL4 ACSM2B ACSM3 ACTB ACTL6B ACTN1 ACTN2 ACTR6 ADAM11 ADAM22 ADAM28 ADAM7 ADAMTS2 ADAMTS6 ADAT1 ADCK1 ADCY2 ADCYAP1R1 ADD1 ADD2 ADGRA2 ADGRF5 ADGRL1 ADIPOR2 ADRB1 ADSS2 AFF4 AFM AFP AGA AGBL5 AGK AGPAT4 AGPS AHRR AIFM2 AK2 AK6 AKAP11 AKAP8L AKR1B1 AKR7A2 ALAS1 ALDH18A1 ALDH3A2 ALDH3B1 ALG1 ALG6 ALG9 ALOX5 ALPK1 ALS2 ALX4 AMPH ANAPC4 ANAPC5 ANGEL1 ANK1 ANKIB1 ANKRD10 ANKRD13A ANKRD24 ANKRD44 ANKS1A ANLN ANO2 ANO8 ANOS1 AOC1 AP1M1 AP2B1 AP2S1 AP3D1 AP3M2 AP4E1 AP5M1 APBA2 APBA3 APBB1IP APLP2 APOB APPBP2 AQP6 AQR ARAF ARAP2 ARF5 ARFGEF1 ARG2 ARHGAP10 ARHGAP15 ARHGAP28 ARHGAP31 ARHGAP33 ARHGAP4 ARHGAP44 ARHGAP6 ARHGEF1 ARHGEF10L ARHGEF5 ARID1B ARID4A ARID4B ARSD ARSF ARX ASAP3 ASB1 ASB4 ASIC4 ASNS ASPM ASTE1 ATG16L1 ATG2B ATG5 ATOSA ATOSB ATP11A ATP11B ATP12A ATP1A2 ATP1B3 ATP2A3 ATP2B1 ATP2B3 ATP2B4 ATP2C1 ATP2C2 ATP6AP1 ATP6V0A1 ATP6V1H ATP8B1 ATP9A ATRN ATRX ATXN3 ATXN7L3 AURKA B4GALT1 B4GALT7 BAD BAIAP2L1 BAIAP3 BAK1 BARX2 BAX BAZ1B BAZ2A BCAP29 BCAR1 BCAS1 BCAT1 BCKDHB BCL3 BCLAF1 BCORL1 BCS1L BEST2 BICRA BID BIRC3 BIRC5 BLTP2 BLTP3A BLVRB BMAL2 BOD1L1 BORCS8-MEF2B BPIFB2 BRAP BRCA1 BRD9 BRINP1 BTBD1 BTBD7 BTK BTN3A1 BUD23 BZW1 C1QTNF3 C3orf18 C5orf22 C6 C8B CA11 CA12 CACNA1G CACNA1S CACNA2D2 CACNB1 CACNG3 CACNG4 CACNG5 CAD CADPS2 CALCOCO1 CALCR CALCRL CAMK1G CAMK2A CAMK2B CAMKK1 CAMSAP3 CAPG CAPN1 CAPN6 CAPZB CARMIL1 CASP10 CASP8 CASR CASS4 CBFA2T2 CBFB CBLN4 CC2D2A CCAR1 CCDC124 CCDC28A CCDC85A CCDC88C CCL26 CCN5 CCNK CCNT2 CD209 CD22 CD38 CD4 CD44 CD59 CD5L CD6 CD74 CD79B CD82 CD84 CD9 CD99 CDC14A CDC14B CDC27 CDC42 CDH1 CDH10 CDH17 CDH19 CDH3 CDH7 CDHR2 CDIP1 CDK11A CDK13 CDK14 CDK17 CDKL3 CDKL5 CDON CEACAM1 CEACAM21 CEACAM6 CEACAM7 CELF2 CELSR1 CELSR3 CENPQ CEP68 CERS4 CETP CFAP20 CFAP61 CFH CFHR2 CFLAR CFTR CHAT CHDH CHERP CHFR CHGB CHI3L2 CHMP2B CHMP5 CHPF2 CHRD CHRDL2 CHRNA3 CIAPIN1 CIC CLASP1 CLCA1 CLCA4 CLCN4 CLCN6 CLDN11 CLDN18 CLDND1 CLEC16A CLEC2D CLK1 CLNS1A CLPTM1L CLTCL1 CLUL1 CLXN CMTM1 CNGB1 CNN2 CNOT3 CNOT4 CNTLN CNTN1 COASY COBLL1 COL11A1 COL16A1 COL17A1 COL19A1 COL23A1 COL4A4 COL5A3 COL9A2 COPZ2 COQ9 COX10 COX15 CP CPB2 CPNE3 CPOX CPS1 CPSF1 CPXM1 CRAMP1 CREB3L3 CREBBP CRLF1 CRLS1 CRMP1 CROCC CROT CRY1 CRYBG3 CS CSDE1 CSNK2A2 CST7 CTDP1 CTNNA1 CTNNA2 CTNS CTPS2 CTSA CTTN CTTNBP2 CUL1 CUL3 CUL7 CX3CL1 CXCL2 CYB561 CYB5R4 CYBA CYBRD1 CYFIP2 CYLD CYP24A1 CYP26B1 CYP2W1 CYP3A43 CYP46A1 CYP51A1 CYTH3 DAPK2 DAPP1 DAZAP1 DBF4 DBNDD1 DCBLD2 DCN DCT DCUN1D1 DCX DDHD2 DDX1 DDX11 DDX18 DDX20 DDX24 DDX3Y DDX43 DEF6 DEFB127 DELE1 DEPDC1 DEPDC1B DERA DERL2 DGAT2 DGCR2 DGKA DGKD DGKG DHRS9 DHX29 DHX32 DHX33 DHX8 DIMT1 DIP2B DIS3 DKK3 DLEC1 DLG1 DLG3 DLGAP4 DLX3 DLX6 DMRT3 DNAAF6 DNAAF9 DNAH5 DNAH9 DNAJA1 DNAJA2 DNAJB11 DNAJC10 DNAJC11 DNAJC25 DNASE1L1 DNM1L DNM2 DNMT3B DNTTIP2 DOCK3 DOCK9 DOP1A DPEP1 DPF1 DPM1 DPP8 DRD4 DSG2 DTNBP1 DUSP12 DVL2 DYNC1I2 DYNLL1 DYRK4 DZANK1 E2F2 EBF4 EDC4 EDEM2 EDN1 EED EFR3B EHD2 EHD3 EIF2AK1 EIF2AK2 EIF2B3 EIF3I EIF4B EIF4G3 EIPR1 ELAC2 ELAVL1 ELMO2 ELN ELOA ELOVL1 ELOVL5 ELP1 EML1 ENO1 ENPP4 ENTPD2 EPB41L1 EPB41L2 EPB41L3 EPDR1 EPHA3 EPHA6 EPHA8 EPN1 EPN2 EPN3 EPS15 EPYC ERBB3 ERC1 ERCC1 ERCC8 ERGIC2 ERLEC1 ERO1B ERP29 ERP44 ESF1 ETV1 ETV7 EVC EVI5 EXD2 EXOC5 EXOSC5 EXOSC7 EXTL3 EYA2 F11 F7 FAM107B FAM114A2 FAM120A FAM135A FAM13B FAM168A FAM184B FAM234B FAM3A FAM50A FAM76A FAM76B FAP FAR2 FARP2 FAS FAT1 FAT2 FBLN1 FBXL3 FBXO42 FBXW11 FCGR2B FCN1 FDFT1 FECH FERMT2 FERRY3 FETUB FGF10 FGF20 FGF22 FGF4 FGFR1 FGFR2 FGFR3 FGR FHIP1B FHL1 FIRRM FKBP1A FKBP4 FKBP6 FKBP7 FLT3LG FLT4 FLYWCH1 FMO1 FMO3 FMO4 FNDC3B FNDC8 FNIP2 FOLH1 FOSL2 FOXC1 FOXJ2 FOXN3 FOXP3 FRMPD1 FRY FRYL FSCN1 FSTL3 FSTL4 FTL FTSJ1 FUCA2 FUNDC1 FUS FUT8 FUZ FXYD3 FXYD5 FYB1 FYN GAB2 GABARAPL2 GABRA1 GABRA3 GAL GALC GANAB GAS7 GATB GBA2 GCFC2 GCKR GCLC GCLM GCN1 GDE1 GDI2 GEMIN5 GEMIN8 GGCT GINM1 GIPR GLI2 GLP2R GLRX2 GLT8D1 GMCL1 GMIP GNA11 GNA15 GNAI3 GNAO1 GNAS GNB1 GNB5 GNPTG GOLGA3 GOLGA5 GOPC GP6 GPATCH1 GPATCH2L GPBP1 GPC1 GPC4 GPKOW GPM6B GPR137B GPRC5A GRAMD1A GRAMD1B GRAMD4 GRHL2 GRIPAP1 GRN GSC2 GSDMB GSK3B GSTO2 GSTP1 GTF2IRD1 GTF3C1 GTSE1 GUCA1A GUCA2B GUCY1B1 GUCY2C GYG2 H6PD HACD3 HACE1 HADHA HAGH HAL HBQ1 HCCS HDAC4 HDAC7 HDAC9 HDHD5 HEATR5B HEATR6 HEBP1 HEBP2 HECW1 HEPH HERPUD1 HES2 HEXB HFE HGF HHAT HHATL HIPK2 HIVEP2 HLTF HMG20B HMGB3 HMMR HOMER3 HOXA11 HOXA9 HOXC8 HPF1 HS3ST1 HSD17B10 HSD17B14 HSD17B2 HSD17B6 HSF2 HSP90AA1 HSPA5 HSPB6 HUWE1 HYAL2 IARS2 IBSP IBTK ICA1 ICAM1 ICAM3 IDH3G IDI1 IDS IFFO1 IFI35 IFNGR1 IFRD1 IFT25 IFT80 IFT88 IGBP1 IGF1 IGF2BP2 IGSF9 IGSF9B IKZF2 IL12RB2 IL17RB IL20RA IL32 IL4R IMPG2 ING3 INPP4A INPP5A INSRR INTS13 IP6K2 IPCEF1 IPO11 IPO5 IRAG1 IRAK3 ISL1 ISOC1 ISOC2 ITCH ITGA2B ITGA3 ITGA8 ITGAE ITGAL ITGB5 ITIH1 ITIH4 ITM2A ITPKC IYD JADE1 JADE2 JARID2 JKAMP JMJD4 JMJD6 KARS1 KAT6A KATNIP KCNAB2 KCNG1 KCNH2 KCNH4 KCNK2 KCNN2 KCNQ1 KCNQ2 KDM1A KDM2B KDM4A KDM5A KDM5D KDM7A KEAP1 KHSRP KIF16B KIF1B KIF22 KIF26A KIF2A KIF3C KIF9 KIFAP3 KITLG KIZ KLF6 KLHL13 KLHL20 KLHL42 KMT2C KMT2E KPNA6 KRIT1 KRT33A L2HGDH LAG3 LAMA3 LAMC2 LAMC3 LAMP2 LAMP3 LAP3 LAPTM4A LARS2 LAS1L LASP1 LAT2 LCP2 LDAF1 LETMD1 LGALS14 LHX5 LIG3 LIMA1 LIMCH1 LIMS2 LIPE LLGL2 LMAN1 LMCD1 LMO3 LNX1 LPAR2 LPCAT2 LRCH4 LRP2 LRP6 LRRC23 LRRC40 LRRC7 LSG1 LTBP1 LTBP4 LTF LTK LUC7L LXN LY75 LYPLA2 LYRM2 LYZ LZTS1 LZTS3 M6PR MAD1L1 MAEA MAGEC2 MAGI3 MAMLD1 MAN2B2 MAOB MAP2 MAP2K3 MAP2K4 MAP2K7 MAP3K13 MAP3K14 MAP3K4 MAP3K9 MAP4 MAP4K3 MAP4K4 MAP4K5 MAPK6 MAPK8IP2 MAPK9 MAPKAPK5 MAPRE3 MARCO MARK2 MARK3 MARK4 MASP2 MAST2 MAST4 MAT2B MATK MATR3 MAVS MBD3 MBNL3 MBTD1 MBTPS2 MCAM MCCC1 MCF2L2 MCM10 MCM2 MCM6 MCOLN1 MCOLN3 MCUB MCUR1 MDH1 ME1 ME2 MECOM MED17 MED24 MED29 MEF2A MEF2C MEOX1 METTL1 METTL13 METTL22 METTL24 METTL2A MFAP3 MGAT4A MGLL MGST1 MGST2 MID2 MIPEP MKNK1 MKRN2 MKS1 MLF2 MLH1 MLLT10 MLXIPL MMP2 MMP25 MNAT1 MNT MOCOS MOK MON2 MOV10L1 MOXD1 MPC1 MPHOSPH9 MPND MPO MPP4 MPPED2 MRC2 MRE11 MRI1 MRPL22 MRPL28 MRPL43 MRPS10 MRPS24 MRPS33 MRPS34 MRPS35 MRTO4 MS4A12 MSANTD3 MSH4 MSL3 MSMO1 MSR1 MT3 MTA3 MTFR1 MTHFD2 MTIF2 MTMR1 MTMR11 MTMR2 MTMR7 MTREX MUL1 MUSK MVP MXD1 MYBPC2 MYCBP2 MYDGF MYH13 MYH7B MYLIP MYLK MYNN MYO16 MYO3B MYO9A MYOC MYOM2 N4BP2 NAALAD2 NADK NAV3 NCAPD2 NCAPH2 NCBP3 NCDN NCK2 NCKAP1 NCOA1 NDC1 NDC80 NDE1 NDST1 NDUFAB1 NDUFAF7 NDUFB2 NDUFB4 NDUFS1 NEBL NECAP1 NEDD4 NEDD4L NEO1 NEXMIF NFATC3 NFE2L1 NFE2L3 NFIX NFKB2 NFX1 NFYA NFYC NGEF NGFR NHERF2 NID2 NIPAL3 NISCH NKAIN1 NLE1 NLK NLRP2 NME1-NME2 NME8 NMRK2 NNAT NOA1 NOP14 NOP16 NOP58 NOS1 NOS2 NOTCH3 NOX1 NOX3 NOX4 NPC1L1 NPFFR2 NR1H3 NR1H4 NRDC NRIP2 NRXN3 NSF NSFL1C NSMAF NSUN2 NT5C2 NTHL1 NTN1 NTN4 NUAK1 NUB1 NUCB2 NUCKS1 NUDC NUDCD3 NUFIP1 NUP133 NUP160 NUP37 OAS1 OAT OFD1 OGFOD1 OGFR OPHN1 OPN3 OPRK1 ORC1 OSBPL3 OSBPL5 OSBPL6 OSBPL7 OSTM1 OTC OTUB2 OTUD5 OVGP1 OXCT1 P2RX5 P2RX7 P2RY10 P3H2 P4HA2 PABPC1 PABPC4 PACC1 PAF1 PAFAH1B1 PAFAH1B3 PAG1 PAGE1 PAK3 PALB2 PALS1 PANX2 PAPOLA PARP12 PARP3 PAX2 PAX6 PAX7 PCBP4 PCDHA6 PCDHB4 PCDHGA2 PCM1 PCNP PDCD2 PDCD7 PDE4A PDE8A PDIA5 PDK2 PDK3 PDK4 PDRG1 PDS5B PDZD4 PEBP1 PER3 PEX3 PFKP PFN2 PGLYRP1 PGM1 PGM3 PGR PGS1 PHACTR3 PHF20 PHF21B PHF23 PHF7 PHKA1 PHKA2 PHLDB1 PHLPP1 PHLPP2 PHPT1 PHRF1 PHTF2 PI4K2B PIAS1 PIAS2 PIBF1 PICALM PIGB PIGQ PIGS PIGV PIK3C2A PIK3C3 PIK3CB PILRA PIR PITHD1 PITX1 PKD1 PKD2L2 PKM PKN2 PKP1 PKP2 PLA2G10 PLAUR PLD1 PLEKHA5 PLEKHB1 PLEKHG6 PLEKHH1 PLEKHH3 PLEKHO1 PLOD1 PLPP1 PLXNA2 PLXND1 PMS1 PNKP PNPLA4 PNPLA6 POLA2 POLB POLD1 POLD3 POLDIP2 POLQ POLR1A POLR1H POLR2B POLR2J POLR3B POLR3E POMGNT1 POMT2 PON1 POU1F1 POU2F2 PPEF1 PPIE PPP1R12A PPP1R12B PPP1R13B PPP1R15A PPP1R3F PPP2R2C PPP2R3A PPP2R5A PPP2R5B PPP2R5C PPP5C PRDM1 PRDM11 PRDM6 PREP PREX2 PRICKLE3 PRKACA PRKAR2B PRKCH PRKCQ PRKCZ PRLH PROM1 PRR11 PRSS21 PRSS22 PRSS3 PRSS8 PSD PSEN1 PSMA4 PSMB1 PSMC4 PSMC5 PSME4 PTBP1 PTCD2 PTGER3 PTGS2 PTHLH PTPN18 PTPN21 PTPN23 PTPN3 PTPN4 PTPRC PTPRH PTPRN PTPRU PUM2 PUM3 PVR PXN PYGM QPCTL QSER1 R3HDM1 RAB10 RAB11FIP3 RAB21 RAB27A RAB27B RAB7A RABEP1 RABGAP1 RABL2B RAD18 RAD51 RAD52 RAD54L RAI14 RALA RALBP1 RANBP3 RANBP9 RAP1GAP RAPGEF3 RARB RASAL2 RASGRF1 RASGRP2 RASSF1 RB1CC1 RBBP9 RBFOX1 RBL1 RBM22 RBM41 RBM5 RBM6 RBM7 RBMS2 RC3H2 RCN1 RCOR1 RDH11 RDH8 RECQL REEP1 RELT REM1 REST RETSAT REV3L REX1BD REXO1 REXO2 REXO5 RFC1 RFC2 RFX2 RFX3 RFXANK RGPD5 RGS1 RGS11 RHBDD2 RHBDF1 RHOA RHOBTB1 RHOBTB2 RIF1 RIMBP2 RIMS1 RIOK2 RIPOR1 RIPOR3 RNASET2 RNF10 RNF126 RNF13 RNF14 RNF19A RNF216 RNF4 RNH1 ROCK1 ROGDI ROPN1 RORA ROS1 RPAP3 RPH3A RPL18 RPL26L1 RPL31 RPL6 RPLP0 RPS20 RPS5 RPS6KA2 RPS6KA6 RPUSD1 RRAGB RRAGD RRM2B RRN3 RRP12 RRP15 RSBN1 RSF1 RTF2 RTN4R RTRAF RUFY3 RUNX1T1 RUNX3 RWDD2A SAMD4A SAR1A SARM1 SARS1 SART3 SBNO2 SCAMP1 SCARB1 SCARF1 SCGN SCIN SCMH1 SCML1 SCN4A SCT SCTR SCYL3 SDCCAG8 SDF4 SDHA SDK2 SEC31B SEC61A1 SEC61A2 SEC62 SEC63 SEH1L SEL1L SELE SELENOO SEMA3A SEMA3B SEMA3C SEMA3F SEMA3G SEMA5B SENP1 SEPHS1 SERPINB1 SERPINB3 SERTAD4 SESN1 SEZ6 SF3B2 SFSWAP SH2D2A SH3BP2 SH3YL1 SI SIDT1 SIGLEC1 SIKE1 SIRPG SIRT2 SIRT4 SIRT6 SKAP2 SLAMF7 SLC11A1 SLC12A1 SLC12A2 SLC12A3 SLC13A1 SLC13A2 SLC15A1 SLC18A1 SLC1A3 SLC22A16 SLC23A2 SLC24A1 SLC25A13 SLC25A24 SLC25A3 SLC25A39 SLC25A40 SLC25A43 SLC25A5 SLC27A5 SLC2A3 SLC30A9 SLC35H1 SLC38A5 SLC39A9 SLC44A1 SLC45A4 SLC46A1 SLC4A1 SLC4A11 SLC4A4 SLC4A7 SLC4A8 SLC66A1 SLC6A13 SLC6A15 SLC6A16 SLC6A7 SLC7A14 SLC7A2 SLC7A9 SLC8B1 SLC9A1 SLC9A3 SLC9A7 SLCO1A2 SLK SMAP2 SMARCA2 SMARCD1 SMARCD3 SMARCE1 SMC1A SMC1B SMG6 SMOX SNAI2 SNAP91 SNAPC1 SNCAIP SNCB SNRNP40 SNRPA SNX1 SNX10 SNX11 SNX13 SNX24 SNX29 SNX5 SOAT1 SOX30 SOX8 SP100 SP140 SPA17 SPAG4 SPAG5 SPAG6 SPAG9 SPAST SPATA20 SPATA7 SPDL1 SPEG SPEN SPG21 SPHK2 SPI1 SPO11 SPP2 SPPL2B SPRTN SPTB SPTLC1 SRBD1 SRCAP SREBF1 SRI SRRT SS18L2 SSH1 ST3GAL1 ST3GAL6 ST6GAL1 ST6GALNAC1 ST6GALNAC2 ST7 ST7L STAB1 STAG3 STAP1 STARD3NL STARD7 STAU2 STEEP1 STK10 STK17B STMN4 STOML1 STON1-GTF2A1L STPG1 STRADB STRAP STRN4 STX7 STXBP2 STYK1 SUGP2 SULT2B1 SYN1 SYNE2 SYNJ2 SYPL1 SYT1 SYT13 SYT7 SZRD1 TAB2 TAC1 TACC3 TACR2 TAF11 TAF2 TARBP1 TASP1 TBC1D1 TBC1D22A TBC1D22B TBC1D23 TBC1D25 TBPL1 TBX21 TBX5 TBXA2R TBXAS1 TCF3 TCF7 TCOF1 TDP1 TDRD3 TEAD2 TEAD3 TENM1 TESC TESK2 TFAP2B TFAP2C TFAP2D TFAP4 TFB1M TFE3 TFPI TFRC TG TGDS TGFBR3 THAP3 THOC1 THOC3 THPO THRAP3 THSD7A THUMPD1 TIE1 TIGAR TIMCC TIMM21 TIMP2 TIPIN TKTL1 TLE2 TLL1 TM7SF3 TM9SF3 TMCC3 TMED2 TMEM131 TMEM132A TMEM161A TMEM176A TMEM230 TMEM260 TMEM38A TMEM40 TMEM98 TMPRSS11E TMSB10 TNC TNFRSF12A TNFRSF17 TNFRSF1A TNFRSF1B TNFRSF9 TNIP3 TNK2 TNMD TNPO1 TNPO3 TNRC6C TNS1 TOLLIP TOMM34 TOP2B TP53BP1 TP53INP2 TP63 TP73 TPD52 TPR TPX2 TRAF1 TRAF3IP2 TRAF3IP3 TRAF4 TRAF5 TRAM1 TRAM2 TRAPPC3 TRAPPC6A TRHDE TRIB2 TRIO TRIP13 TRIP6 TRIT1 TRMT11 TRMT6 TRNT1 TRO TRPC5 TRPC7 TRPM3 TRPM5 TSG101 TSPAN17 TSPAN32 TSPAN6 TSPAN9 TSPOAP1 TSR3 TTC17 TTC19 TTC22 TTC27 TTC38 TTC39A TTC7A TUBA3D TUBE1 TUBG2 TULP3 TUT7 TXK TXLNA TXLNG TXNDC16 TYMP TYR TYROBP U2AF2 UBA5 UBA6 UBE2A UBE2D1 UBE2D4 UBE2K UBE2T UBE3C UBR2 UBR7 UFD1 UFL1 UIMC1 ULK2 UNG UNKL UPF1 UPP2 UQCRC1 USE1 USH1C USH2A USP13 USP2 USP28 USP33 USP36 USP40 USP48 UTP18 UTS2 VAMP3 VASH1 VCAN VCL VDAC3 VEZT VIM VMP1 VPS13D VPS35 VPS41 VPS50 VPS9D1 VRK2 VSIG2 VTA1 WAPL WAS WBP11 WDFY1 WDR1 WDR18 WDR3 WDR37 WDR47 WDR54 WDR62 WDR70 WIPI1 WIZ WNK1 WNT11 WNT16 WNT8A WNT8B WSCD2 WWC3 WWTR1 XAB2 XK XPO1 XRCC1 XRCC5 XRN2 XYLT2 YAF2 YBX1 YBX2 YBX3 YIPF1 YPEL3 YTHDC1 YTHDC2 ZBTB11 ZBTB25 ZBTB32 ZC3H11A ZC3H15 ZC3H3 ZCCHC8 ZCWPW1 ZDHHC6 ZFAND6 ZFAT ZFP64 ZFR ZFX ZFY ZFYVE16 ZFYVE26 ZIC2 ZMPSTE24 ZMYND10 ZMYND11 ZMYND12 ZNF112 ZNF195 ZNF200 ZNF207 ZNF213 ZNF263 ZNF264 ZNF268 ZNF275 ZNF280C ZNF302 ZNF324 ZNF343 ZNF37A ZNF416 ZNF446 ZNF506 ZNF510 ZNF532 ZNF582 ZNF586 ZNF638 ZNF671 ZNF76 ZNF800 ZNF839 ZPBP ZRANB1 ZW10 ZXDC ZZEF1 ZZZ3
